Source: Rummagene, which extracts columns of genes from supplementary tables. Genes are given as human symbols even where the study used another organism, and not in the table's order.

Genes (310): ABCC6, COQ8A, CALD1, PSPH, RYR3, LIM2, MED12L, PPARA, VGF, KLHL5, CDH23, EFCAB14, ZNF124, SLC25A20, IL15, ZFHX3, TMEM109, PLEKHH1, ZHX3, TET1, SHANK1, FHOD1, BRD8, ZNF367, FYCO1, DTNBP1, DLG5, INTS1, ZNF791, CYP17A1, ATG4A, DAGLA, PIP5K1C, TNFAIP3, NRXN2, ABCC2, HSPA4L, PCDH11X, TAF5L, EXOC8, DGKH, DGKD, ZNF592, MICALL1, PLP1, ATM, FLOT1, ZNF366, PCDHA1, SLC13A3, LMTK1, TGFBR3, SLC25A26, MUC4, FRMPD3, SLC9D1, MYO9A, ABCA13, CD226, CHTF18, CDK5R2, SPAG5, TTK, ZNF609, BSN, SLC16A13, IL4R, RSPRY1, BAZ1A, F2, PLCZ1, ADAM28, MARK3, SHANK2, HAUS6, RHCE, LIMA1, KDR, ALPK3, ZNF433, IFT54, ELP2, UCN3, SYNJ2, SIRT4, MYCBP2, HASPIN, CDH7, SRPK2, KRT12, TMPRSS9, KIF23, SLC60A2, MCTP1, MPPE1, SLC16A6, NCR3, PPIP5K1, POLQ, THAP1, FIGN, SLC17A6, EPRS1, NUAK1, SYNGR1, MYOF, RNF19A, KATNA1, EML3, EME1, PDLIM1, SLC17A9, FAT1, AIFM1, FBP2, BFSP2, ATP13A1, MSH6, ZSCAN9, KATNAL2, GAK, SLC4A8, AACS, SLC35B3, SMG1, KDM1A, CAMK1, RPS6KA6, SUN2, DCTN1, SYT1, PCDHA9, UNC13A, SLC26A6, NEO1, TEK, E2F8, SLC1A1, MACF1, DPF2, KATNAL1, TIMELESS, G2E3, CUL9, SYTL1, RNF220, DSG1, MEFV, FAT4, GPA33, KCNK5, GRWD1, ANO3, PIKFYVE, CTDP1, SDCCAG8, HNF4G, STAT6, NCAN, PCDHA2, RHD, KMT2D, F7, KRT73, HDAC6, CXADR, USP20, CHDH, ADAT1, PARP4, TKT, MYO16, MPP1, TPH2, MARK1, NCAPD3, ZKSCAN1, SLC8A2, SLC22A25, MCTP2, ARHGAP45, RB1, DYTN, POGZ, TAF3, AKAP17A, SMARCAD1, SOBP, CIRSR, SMC1B, TRIM23, POLR3A, SF3B3, PCDHA4, SLC1A7, ABCA7, DGKB, FAT2, FRMD7, RGS12, RABGGTB, KDM4B, POLL, SIK2, ZNF408, PTPRB, CEP170, PHB1, FAT3, PCDHA7, GPRIN1, SF3B1, DMD, PRKCE, SLC4A10, ZNF136, DGKA, TRIM66, ZC3H4, DRG1, SIRT5, WFS1, TPR, TRPS1, MSH2, NUP205, INPPL1, PCDH9, OTUD7A, TDRD6, CPS1, SLC8A1, FZD5, ACADSB, TLN2, NUP35, ZFHX4, NSD1, DNAH3, MPZL1, SLC8A3, POLR1A, RRH, HCN4, JPH2, SLC13A5, NR1H4, ADH6, ZSWIM6, ZC3H6, ATRX, NAV2, TTN, SIK3, ZCCHC10, IL17RA, KDM6B, HAGH, GUCY2F, SYNE1, WAPL, MAPKAPK2, SLC1A3, EPB42, SLC13A2, INTS2, DHX38, NUP88, TTLL11, MORC3, EDEM2, NEK5, MARS1, DSG2, TSGA10, PCDH1, ZNF844, SRP54, PHACTR3, CEP43, TLE1, RNF11, ZNF407, ARAP2, CHD4, CHRNA6, MTHFD1L, RNF19B, ECEL1, MARK2, VWCE, ITGA3, DDHD1, MPZL2, IQGAP1, ZNF519, PCDH11Y, MARK4, ZBED4, ZNF134, STIM1, IL17RB, GPR3, ADH7, BNIP3, DSCAML1, SACS, RAPSN, UCP2, GUCY2D
Column: pone.0070843.s006.xlsx-28_clusters-Unnamed_2
Caption: process, cellular location and molecular function by GO term and resulting in 28 clusters (**Table S1**)  Frequency of Plk1 phosphorylation motif. (Table S1-A) enlists 906 candidates having 80% identity with the Plk1 [E/D]X[pS/pT][I/L/V/M]X[E] consensus motif: (Table S1-B) enlists proteins clustered on the basis of their involvements in common biological processes, molecular functions and cellular component localization by GO term. Subsequently, statistical significance of hit-rate was computed as the probability P to observe the by chance occurrence of each cluster. (Table S1-C) enlists 48.7% of the shot listed hits containing PBD binding capabilities on the basis of presence of Plk1 PBD recognition consensus motif [S-(pT/pS)-(P/X)]. (Table S1-D) enlists final 70 putative Plk1 phosphorylation targets (known and novel) which fulfill the stringent filtering criteria. Known Plk1 targets are highlighted in pink and novel hits are in black font color.(XLSX)  Click here for additional data file

Genes (312): PLP1, SLC9D1, PCDHA9, ZNF124, PIP5K1C, POLQ, TMEM109, RRH, DDHD1, EPRS1, UCN3, LIM2, CHRNA6, SLC13A2, ZC3H4, ADAM28, ZNF791, ABCC6, ATG4A, FHOD1, MEFV, DGKA, RAPSN, PIKFYVE, ANO3, PCDH1, THAP1, PLEKHH1, DTNBP1, NCR3, ZNF844, DPF2, IQGAP1, ZNF407, MCTP2, DGKD, PHB1, COQ8A, ZNF136, VWCE, PCDH11X, JPH2, CHDH, SIRT5, ITGA3, SLC26A6, FRMPD3, MICAL3, AKAP17A, SLC25A20, GUCY2D, MPZL1, SLC4A10, RNF213, DMD, PPIP5K1, PLCZ1, SLC4A8, SLC16A13, SLC17A6, IFT54, DHX38, TMPRSS9, TTLL11, SHANK1, PCDHA2, SLC13A5, EXOC8, CTDP1, ZNF609, PCDHA7, ZNF519, MYO16, USP20, SLC60A2, KRT12, BRD8, RGS12, TAF3, SLC1A1, GUCY2F, DSG1, DAGLA, MARK2, ADH7, GAK, SRP54, CPS1, SYNJ2, CDH7, ZCCHC10, CALD1, ATP13A1, PCDHA4, EME1, POLR1A, MYCBP2, MPP1, TTK, MICALL1, MARK4, ARHGAP45, NSD1, LIMA1, TRPS1, E2F8, UCP2, KATNAL1, ATM, G2E3, TKT, ABCA7, PTPRB, CYP17A1, DYTN, CXADR, RHD, SRPK2, MUC4, PCDH9, INPPL1, CUL9, AACS, CHTF18, BAZ1A, GRWD1, SIK3, SLC8A3, FAT3, WFS1, NUP205, IL4R, VGF, TRIM66, NAV2, NEK5, MPZL2, EML3, ADH6, SYNE1, ZNF408, FAT2, TLE1, SLC13A3, SLC25A26, HASPIN, BFSP2, POGZ, HSPA4L, FIGN, LMTK1, NCAN, EPB42, BNIP3, TGFBR3, MARK1, ATRX, ZNF134, IL17RA, SLC35B3, ECEL1, SLC16A6, HAUS6, DCTN1, KRT73, PHACTR3, ALPK3, MED12L, HCN4, GAS2L2, MACF1, NUP88, DNAH3, UNC13A, KLHL5, MSH6, SACS, POLL, KDM4B, SHANK2, EFCAB14, MSH2, TNFAIP3, MPPE1, RNF11, MYO9A, KDM1A, ZNF433, CEP43, TRIM23, ACADSB, TEK, NR1H4, DGKH, INTS1, SYTL1, KCNK5, IL15, RB1, PPARA, SF3B3, TAF5L, NEO1, SIRT4, OTUD7A, ZHX3, RABGGTB, F7, ZKSCAN1, NCAPD3, PCDH11Y, STIM1, RPS6KA6, SLC8A2, TLN2, SLC22A25, SYNGR1, MCTP1, FAT4, SDCCAG8, SMC1B, HDAC6, ZNF367, ZFHX3, GPRIN1, GPR3, TPR, TTN, SLC17A9, MTHFD1L, TDRD6, ZC3H6, NRXN2, STAT6, EDEM2, PSPH, KDM6B, NUAK1, KDR, AIFM1, FYCO1, ZFHX4, MARK3, CHD4, MAPKAPK2, DSCAML1, DGKB, IL17RB, CEP170, FBP2, KATNA1, ABCC2, SLC1A3, TIMELESS, RSPRY1, INTS2, PDLIM1, SLC1A7, TSGA10, RNF220, ADAT1, SF3B1, ZBED4, CDK5R2, MORC3, KATNAL2, SMARCAD1, ARAP2, PCDHA1, RHCE, PARP4, CIRSR, HAGH, ZSWIM6, BSN, NUP35, SLC8A1, ABCA13, F2, MYOF, RYR3, POLR3A, GPA33, FRMD7, ZSCAN9, CDH23, PRKCE, FAT1, SMG1, ZNF366, SPAG5, ELP2, ZNF592, DSG2, KIF23, FZD5, FLOT1, TBCE, SIK2, TET1, WAPL, RNF19A, CD226, RNF19B, SYT1, SOBP, DRG1, DLG5, CAMK1, TPH2, SUN2, HNF4G
Column: pone.0070843.s006.xlsx-28_clusters-Unnamed_3

Genes (183): RHD, GAK, IFT54, MYOF, VGF, BRCA1, NEO1, DRG1, IQGAP1, ECEL1, TPR, GPR3, THAP1, KATNA1, TMPRSS9, DHX38, KATNAL2, NCR3, TSGA10, SRP54, PHACTR3, SHANK1, PCDH11X, TTK, EPB42, TEK, MICALL1, PLP1, ZFHX3, GUCY2F, IL17RA, MACF1, EXOC8, SYNJ2, SYTL1, MSH6, SUN2, SLC1A3, EML3, EME1, RB1, TNFAIP3, BRD8, SDCCAG8, SLC13A3, INTS1, MSH2, CDK5R2, TAF3, E2F8, LIM2, MEFV, MPP1, CHRNA6, SMARCAD1, DMD, PTPRB, DCTN1, DNAH3, SLC16A6, KCNK5, CALD1, CUL9, CEP43, RRH, CPS1, SF3B1, PLEKHH1, FIGN, ATRX, TIMELESS, SLC26A6, ABCA7, HDAC6, SLC13A5, SPAG5, UCN3, CIRSR, SLC13A2, ELP2, SYT1, HASPIN, PCDHA2, SLC8A1, WFS1, DTNBP1, CYP17A1, AKAP17A, PHB1, RNF19A, MYO9A, ATG4A, SLC4A10, PCDHA4, HCN4, CHD4, POLR3A, PDLIM1, GPRIN1, FZD5, RHCE, GPA33, KIF23, INPPL1, BSN, MPZL1, PCDHA1, PARP4, ATM, WAPL, MARK1, STIM1, G2E3, TLE1, FHOD1, TDRD6, BFSP2, TTN, GRWD1, NAV2, UNC13A, ITGA3, DSG1, RGS12, SYNE1, HNF4G, TLN2, STAT6, HAUS6, MPZL2, KMT2D, TTLL11, SMC1B, KATNAL1, SYNGR1, SF3B3, CXADR, FLOT1, TMEM109, DSG2, MARK4, CTDP1, SHANK2, CEP170, FAT1, MYO16, FRMD7, MORC3, NUP35, KRT12, KDR, TGFBR3, BNIP3, KRT73, NUP88, SRPK2, CD226, PCDHA7, MUC4, ABCC6, POLR1A, CDH23, GUCY2D, POLQ, SLC1A1, ABCC2, INTS2, KLHL5, FRMPD3, NUP205, IL15, MYCBP2, IL4R, IL17RB, MED12L, NCAPD3, BAZ1A, PCDH1, SLC17A6, LIMA1, RAPSN, TAF5L, DLG5
Column: pone.0070843.s006.xlsx-8clusters-Unnamed_1

Genes (185): CALD1, SYT1, NCR3, HAUS6, AKAP17A, KRT73, SRP54, DHX38, MICAL3, SUN2, PHB1, GPA33, BSN, KIF23, HDAC6, TPR, TBCE, IL17RA, BRCA1, ELP2, ABCC6, MYO16, KLHL5, IL15, NEO1, SDCCAG8, RHCE, NUP88, RNF19A, PCDHA4, FRMD7, INTS2, SLC1A1, KATNAL2, NAV2, CEP170, MPZL2, MSH6, SLC26A6, FAT1, MPP1, SHANK2, MEFV, ABCC2, KCNK5, PCDHA7, SLC16A6, DRG1, INTS1, MICALL1, MED12L, UNC13A, MACF1, EPB42, SF3B3, POLR1A, TIMELESS, ATG4A, GUCY2F, BRD8, RRH, GAK, KATNA1, PHACTR3, VGF, TSGA10, TGFBR3, HASPIN, EML3, GUCY2D, UCN3, BFSP2, PARP4, EME1, TMEM109, WFS1, STAT6, FZD5, TTLL11, CTDP1, SRPK2, BAZ1A, SYNGR1, THAP1, CDH23, DLG5, MPZL1, MYCBP2, TAF3, CHRNA6, PCDH11X, ITGA3, MUC4, BNIP3, CPS1, TLN2, CDK5R2, DSG2, DMD, ATRX, SLC13A5, RB1, ECEL1, GPRIN1, STIM1, TLE1, HCN4, ATM, IL4R, SLC13A3, EXOC8, RHD, DNAH3, TTK, SYTL1, SMARCAD1, SLC8A1, PDLIM1, CIRSR, FRMPD3, GPR3, CYP17A1, IQGAP1, IFT54, ABCA7, POLR3A, SF3B1, MYO9A, MSH2, TAF5L, SLC4A10, DCTN1, MARK4, GRWD1, FIGN, SMC1B, LIMA1, SLC17A6, NCAPD3, TNFAIP3, PLP1, CD226, PLEKHH1, SLC1A3, KRT12, RGS12, NUP205, INPPL1, GAS2L2, HNF4G, MORC3, TMPRSS9, CEP43, RAPSN, PCDH1, NUP35, PCDHA2, FHOD1, IL17RB, SYNJ2, TTN, FLOT1, SYNE1, CUL9, KATNAL1, MYOF, LIM2, CHD4, TDRD6, CXADR, POLQ, SLC13A2, ZFHX3, DSG1, PCDHA1, DTNBP1, SHANK1, TEK, PTPRB, WAPL, KDR, G2E3, E2F8, SPAG5, MARK1
Column: pone.0070843.s006.xlsx-8clusters-Unnamed_2

Genes (66): ITPRID1, RPS6KA6, DOCK2, PTPRB, GAK, TDRD6, WDR33, CEP43, PARP4, CIMAP3, CHD4, CEP170, AKAP17A, PRKCE, KDR, TSGA10, ZAR1, ABCA13, BOD1, MARK1, STAT6, SIK2, TGFB1, CCDC190, SMARCAD1, KIF23, E2F8, BRCA1, MARK3, SDCCAG8, POGZ, MSH6, RNF19B, DRG1, MED13, TTK, SMG1, ZNF791, HDAC6, ALPK3, MADD, NUP35, MSH2, HUS1B, POLQ, HASPIN, MARK4, TPR, ATM, SGIP1, RNF220, ANKRD36, DNAH3, TNFAIP3, ERCC1, NUAK1, NEK5, MARK2, MAPKAPK2, NUP205, TUBGCP6, IFT54, ANKS3, KDM1A, TOP3B, NUP88
Column: pone.0070843.s006.xlsx-70_candidates-Unnamed_1

Genes (63): MED13, ITPRID1, ZAR1, ZNF791, DOCK2, AKAP17A, KDR, ARMCX3, TOP3B, SMARCAD1, GAK, NUAK1, POLQ, RNF19A, MSH2, MSH6, CHD4, NUP35, TDRD6, HASPIN, ANKRD36, NUP205, NUP88, MARK4, CEP170, TLN2, TPR, BRCA1, KDM1A, PRKCE, SGIP1, PTPRB, ANKS3, TUBGCP6, KIF23, IFT54, MARK3, HDAC6, ABCA1, SMG1, WDR33, SIK2, FGFR1, MARK2, ATM, SDCCAG8, MARK1, RPS6KA6, POGZ, ALPK3, DRG1, RNF220, MAPK1, TTK, BOD1, DNAH3, E2F8, ERCC6, TGFB1, TGFBR3, PARP4, MADD, HUS1B
Column: pone.0070843.s006.xlsx-70_candidates-Unnamed_2

Paper: PMC3744538
